Paper: PMC11373618
Gene lists read by software from the paper's tables and supplementary files (Rummagene). Names were converted to human gene symbols, whatever the organism studied; row order is not kept.

Column: thnov14p4683.nxml-Table_2-M6A_regulator
Genes (8): ALKBH5 IGF2BP1 METTL14 RBM15 YBX2 YTHDC1 YTHDF1 YTHDF3
